Gene lists read by software from the paper's tables and supplementary files (Rummagene). Names were converted to human gene symbols, whatever the organism studied; row order is not kept.

Genes (6): ACTC1, ACTN2, MYBPC3, MYH7, MYL2, TNNT2
Column: main.nxml-Table_2-Gene_of_Interest

Paper: PMC12134605
